Gene lists read by software from the paper's tables and supplementary files (Rummagene). Names were converted to human gene symbols, whatever the organism studied; row order is not kept.

Genes (356): ACIN1 ADNP AHNAK AHNAK2 AKAP8 ANAPC4 ANLN ANP32A ANP32E ANXA4 ANXA5 ARFGEF3 ARHGDIA ARID4A ARID4B ARID5B ASXL2 ATF4 ATRX ATXN7 BARD1 BAZ1B BBX BCL7B BCLAF1 BEND3 BLM BMS1 BOD1L1 BRCA2 BRD4 BRD7 BRD8 BRMS1L C10orf67 C9orf78 CANX CAVIN1 CBX3 CBX5 CCAR1 CCDC180 CCT5 CDK1 CEBPB CENPB CENPC CFAP45 CHAF1A CHD3 CHD4 CHD9 CIZ1 CKB CMBL CRTC3 CTCF CUX2 DAXX DDX17 DDX21 DDX5 DDX52 DHX38 DLD DLGAP5 DNAH5 DNAJC8 DNTTIP2 DPF2 EHMT1 ELF1 ELF2 ELOA EME1 ERF ERI1 ESF1 ETAA1 EXOSC10 EXOSC9 FAM50A FASN FEN1 FIP1L1 FLNA FOS FOSL2 FOXC2 FOXM1 FOXP4 FTSJ3 GATAD2A GATAD2B GBP2 GINS2 GNL3 GPATCH4 GPKOW GRN GTF2I GTF2IRD1 GTPBP4 H4C1 HMCES HMGB1 HNRNPA0 HNRNPC HNRNPK HNRNPM HNRNPU HNRNPUL1 HOMEZ HP1BP3 HSF2 HSPA1L HSPA8 IFI16 IK INO80E IRF2 IRF2BP2 JUNB KANSL2 KIF17 KIF22 KIF23 KIF4A KLF5 KMT2A KMT2C KMT2E KRR1 KRT7 KRT8 LAMA2 LIN54 LMNA LRIF1 MAP4 MAP7 MATR3 MBD1 MCM10 MCM3 MCU MDC1 MECOM MEF2D MGA MIDEAS MKI67 MKX MLLT6 MORC3 MPHOSPH10 MPHOSPH6 MSANTD4 MSH2 MSH6 MTREX MYBL1 MYBL2 MYH7B MYO18A MZF1 NAB2 NBN NCBP3 NCOA2 NCOR1 NELFE NFAT5 NFATC2IP NFIL3 NIFK NOL4L NOLC1 NONO NOP58 NPM1 NR3C1 NRIP1 NSD3 NSRP1 NSUN2 NUCLEOLIN NUFIP2 NUMA1 NUP153 PARP1 PHF10 PHF12 PHF14 PHF21A PHIP PIAS1 PIAS2 PML PNN POLD1 POLD3 POLR1G POLR3D POLR3E PPIG PRC1 PRDM11 PRDM2 PRP4K PRPF3 PRPF6 PTBP1 QSER1 RAD18 RAD50 RAD51AP1 RANBP1 RANBP2 RANGAP1 RAVER1 RBBP6 RBBP8 RBM14 RBM25 RBM26 RBM28 RBM5 RBM6 RBMX RCOR1 RFC1 RIOX2 RNASEH2B RNF20 RNF216 RNF40 RPS6 RREB1 RRP15 RSF1 RSL1D1 RSRC2 RUVBL1 SAFB SAFB2 SAP30BP SART1 SCAF11 SCML2 SETDB1 SETX SF3A2 SF3B1 SF3B2 SIRT1 SLC39A10 SLX4 SMARCAD1 SMARCE1 SMC4 SMC5 SNIP1 SNRNP200 SON SP100 SPART SPATA21 SPEN SPINDOC SPRTN SRRT SRSF1 SSB SSRP1 STAT1 STIP1 SUMO2 SUMO3 SUPT5H SYF2 TADA3 TAF7L TARDBP TCF12 TCF3 TCOF1 TDP1 TFPT THOC1 THRAP3 TMPO TOP1 TOP2A TOP2B TOPORS TP53BP1 TPR TRAIP TRIM24 TRIM28 TRIM33 TRPS1 TYMS UHRF1 UIMC1 UTP11 UTP14A UTP18 VPS72 VRK1 WDR33 WDR70 WIZ XBP1 XPC XRCC1 XRCC5 XRCC6 ZBTB10 ZBTB2 ZBTB20 ZBTB38 ZC3H11A ZC3H18 ZCCHC7 ZEB1 ZFC3H1 ZFP62 ZFP91 ZHX1 ZKSCAN1 ZKSCAN8 ZMAT2 ZMYM2 ZNF106 ZNF148 ZNF202 ZNF263 ZNF280C ZNF280D ZNF281 ZNF318 ZNF326 ZNF335 ZNF451 ZNF460 ZNF462 ZNF639 ZNF644 ZNF687 ZNF800 ZNF827 ZNHIT6 ZSCAN29 ZSCAN31
Column: ncomms8289-s4.xls-SUMO_Sites-Gene_names; ncomms8289-s4.xls-Site_Peptides-Gene_names; ncomms8289-s8.xls-PRISM_Site_Overlap_Matrix-Gene_names
Caption: Supplementary Data 3A complete list of all unique peptides and their corresponding SUMO sites identified by PRISM

Genes (353): ACIN1 ADNP AHNAK AHNAK2 AKAP8 ANAPC4 ANLN ANP32A ANP32E ANXA4 ANXA5 ARFGEF3 ARHGDIA ARID4A ARID4B ARID5B ASXL2 ATF4 ATRX ATXN7 BARD1 BAZ1B BBX BCL7B BCLAF1 BEND3 BLM BMS1 BOD1L1 BRCA2 BRD4 BRD7 BRD8 BRMS1L C10orf67 C9orf78 CANX CAVIN1 CBX3 CBX5 CCAR1 CCDC180 CCT5 CDK1 CEBPB CENPB CENPC CFAP45 CHAF1A CHD3 CHD4 CHD9 CIZ1 CKB CMBL CRTC3 CTCF CUX2 DAXX DDX17 DDX21 DDX5 DDX52 DHX38 DLD DLGAP5 DNAH5 DNAJC8 DNTTIP2 DPF2 EHMT1 ELF1 ELF2 ELOA EME1 ERF ERI1 ESF1 ETAA1 EXOSC10 EXOSC9 FAM50A FASN FEN1 FIP1L1 FLNA FOS FOSL2 FOXC2 FOXM1 FOXP4 FTSJ3 GATAD2A GATAD2B GBP2 GINS2 GNL3 GPATCH4 GPKOW GRN GTF2I GTF2IRD1 GTPBP4 H4C1 HMCES HMGB1 HNRNPA0 HNRNPC HNRNPK HNRNPM HNRNPU HNRNPUL1 HOMEZ HP1BP3 HSF2 HSPA1L HSPA8 IFI16 IK INO80E IRF2 IRF2BP2 JUNB KANSL2 KIF17 KIF22 KIF23 KIF4A KLF5 KMT2A KMT2C KMT2E KRR1 KRT7 KRT8 LAMA2 LIN54 LMNA LRIF1 MAP4 MAP7 MATR3 MBD1 MCM10 MCM3 MCU MDC1 MECOM MEF2D MGA MIDEAS MKI67 MKX MLLT6 MORC3 MPHOSPH10 MPHOSPH6 MSANTD4 MSH2 MSH6 MTREX MYBL1 MYBL2 MYH7B MYO18A MZF1 NAB2 NBN NCBP3 NCOA2 NCOR1 NELFE NFAT5 NFATC2IP NFIL3 NIFK NOL4L NOLC1 NONO NOP58 NPM1 NR3C1 NRIP1 NSD3 NSRP1 NSUN2 NUCLEOLIN NUFIP2 NUMA1 NUP153 PARP1 PHF10 PHF12 PHF14 PHF21A PHIP PIAS1 PIAS2 PML PNN POLD1 POLD3 POLR1G POLR3D POLR3E PRC1 PRDM11 PRDM2 PRP4K PRPF3 PRPF6 PTBP1 QSER1 RAD18 RAD50 RAD51AP1 RANBP1 RANBP2 RANGAP1 RAVER1 RBBP6 RBBP8 RBM14 RBM25 RBM26 RBM28 RBM5 RBM6 RBMX RCOR1 RFC1 RIOX2 RNASEH2B RNF20 RNF216 RNF40 RPS6 RREB1 RRP15 RSF1 RSL1D1 RSRC2 RUVBL1 SAFB SAFB2 SAP30BP SART1 SCAF11 SCML2 SETDB1 SETX SF3A2 SF3B1 SF3B2 SIRT1 SLC39A10 SLX4 SMARCAD1 SMARCE1 SMC4 SNIP1 SNRNP200 SON SP100 SPART SPATA21 SPEN SPINDOC SPRTN SRRT SRSF1 SSB SSRP1 STAT1 STIP1 SUMO2 SUMO3 SUPT5H SYF2 TADA3 TAF7L TARDBP TCF12 TCF3 TCOF1 TDP1 TFPT THOC1 THRAP3 TMPO TOP1 TOP2A TOP2B TOPORS TP53BP1 TPR TRAIP TRIM24 TRIM28 TRIM33 TRPS1 TYMS UHRF1 UIMC1 UTP11 UTP18 VPS72 VRK1 WDR33 WDR70 WIZ XBP1 XPC XRCC1 XRCC5 XRCC6 ZBTB10 ZBTB2 ZBTB20 ZBTB38 ZC3H11A ZC3H18 ZCCHC7 ZEB1 ZFC3H1 ZFP62 ZFP91 ZHX1 ZKSCAN1 ZKSCAN8 ZMAT2 ZMYM2 ZNF106 ZNF148 ZNF202 ZNF263 ZNF280C ZNF280D ZNF281 ZNF318 ZNF326 ZNF335 ZNF451 ZNF460 ZNF462 ZNF639 ZNF644 ZNF687 ZNF800 ZNF827 ZNHIT6 ZSCAN29 ZSCAN31
Column: ncomms8289-s5.xls-SUMO_Site_Proteins-Gene_names
Caption: Supplementary Data 4A list of all SUMOylated proteins identified by mapping PRISM-identified SUMO sites

Genes (658): AAAS ABCB7 ABCD3 ABCF2 ACIN1 ADAR ADNP ADPGK AFG3L2 AGPS AHCTF1 AHNAK AHNAK2 AKAP8 AMPD2 ANAPC4 ANKRD12 AP3D1 ARID1B ARID4A ARID4B ARL6IP5 ARMC6 ASPH ATF4 ATF7 ATN1 ATP1A1 ATP2A2 ATRX ATXN2 ATXN2L AUP1 AUTS2 AXIN1 BAX BAZ1A BAZ1B BBX BCL7B BCLAF1 BDP1 BEND3 BLM BMP2K BMS1 BOD1L1 BPTF BRCA1 BRD4 BRD7 BRD8 BRIX1 BRMS1L BSG BUD13 BZW1 C1orf35 CACNA1A CACTIN CALD1 CAND1 CANX CARS2 CASP8AP2 CAVIN1 CBL CBLL1 CBX4 CCAR1 CCAR2 CCDC50 CCNL1 CCNT1 CCT4 CCT5 CCT8 CDC5L CDK12 CEBPB CENPB CENPC CENPT CENPU CEP170 CERS2 CHAF1A CHAMP1 CHD1 CHD2 CHD3 CHD4 CHD8 CHD9 CHERP CIZ1 CKAP2 CKAP4 CLTC CLU CNOT1 COPA COPB1 CPT1A CREB5 CSE1L CTCF CUX1 CWC15 CWF19L2 CYB5B CYFIP1 DAXX DDB1 DDX17 DDX18 DDX21 DDX23 DDX24 DDX39B DDX46 DDX5 DEK DHX15 DHX9 DIDO1 DIS3 DKC1 DNMT1 DNTTIP2 DPF2 DSP DYRK1A EBNA1BP2 EEF1G EHMT1 EIF2S2 EIF3E EIF3L EIF4A3 EIF4G2 EIF5B ELAC2 EMD EPHX1 ERF ESRRA ESYT1 ESYT2 ETAA1 ETV6 EXOSC10 EXOSC9 FAM50A FAR1 FASN FBRS FIP1L1 FLNA FNBP4 FOSL2 FOXC2 FOXF2 FOXM1 FTSJ3 FUBP3 GANAB GAPVD1 GATA6 GATAD2A GATAD2B GBE1 GBF1 GEMIN4 GEMIN5 GLG1 GLYR1 GOLT1B GPATCH2L GPATCH8 GPI GRN GTF2A1 GTF2I GTF2IRD1 GTF3C1 GTF3C3 GTSE1 HACD3 HDAC1 HDLBP HEATR1 HINT1 HMBOX1 HNRNPC HNRNPK HNRNPM HNRNPU HNRNPUL1 HSF1 HSF2 HSP90AA1 HSP90AB1 HSPA1A HSPA8 HSPA9 HTATSF1 IARS1 ILF3 INO80 IPO4 IPO7 IPO8 IQSEC1 IRF2 IRF2BP1 KCTD1 KDM1A KDM2B KIF18A KIF23 KIF4A KNL1 KNOP1 KPNB1 KRT18 KRT8 KTN1 KYNU L3MBTL2 LAMP2 LAS1L LBR LCOR LEO1 LIMA1 LIMD1 LMAN1 LMNA LMNB1 LPCAT1 LRCH1 LRIF1 LUC7L2 LUC7L3 MAD1L1 MAP4 MAP7 MAP7D1 MATR3 MBD1 MCAM MCM2 MCM3 MCM4 MCM6 MCM7 MDC1 MECOM MECP2 MEF2D MEPCE MFAP1 MGA MGST3 MIER1 MIS18BP1 MORC2 MORC3 MPHOSPH10 MPHOSPH6 MRE11 MSANTD4 MSH6 MSL1 MTCH2 MTCL1 MTREX MYBBP1A MYBL1 MYBL2 MYH9 MZF1 NAB1 NACC2 NAT10 NCAPD2 NCAPG NCBP1 NCBP3 NCDN NCOR1 NDUFB8 NELFB NFATC2IP NFIL3 NFRKB NFX1 NIPBL NKD2 NKRF NKTR NOC2L NOC4L NOL6 NOL8 NOLC1 NONO NOP14 NOP2 NOP56 NOP58 NPAT NPM1 NR4A3 NRDC NSD1 NSD3 NSMCE2 NSRP1 NSUN2 NUCLEOLIN NUFIP2 NUMA1 NUP153 NUP160 NUP188 NUP205 NUP214 NUP85 NUP93 NVL ORC5 OSBP PABPC4 PARP1 PBRM1 PBXIP1 PCF11 PDS5A PELP1 PES1 PGK1 PHAX PHC2 PHF10 PHF12 PHF14 PHF23 PHF3 PHIP PIAS1 PIAS2 PIAS3 PLEC PLOD1 PML PNN POGZ POLR1G POLR3D POLR3E POR PPHLN1 PPIG PPP1R10 PRDM11 PRDM2 PRKDC PRMT5 PRP4K PRPF3 PRPF38A PRPF40A PRPF8 PRRC2B PRRC2C PSMD11 PSMD12 PSMD6 PTBP1 PTGES3 PTMS PUF60 RAB10 RAD54L2 RAI1 RANBP1 RANBP2 RANGAP1 RARS1 RBBP6 RBBP8 RBM10 RBM12B RBM14 RBM15B RBM17 RBM19 RBM22 RBM25 RBM26 RBM27 RBM28 RBM33 RBM6 RBMX2 RCOR1 RERE REST RFC1 RNF111 RNF20 RNF216 RNF40 RPL15 RPL8 RPN1 RPN2 RPS3A RREB1 RRP12 RRP15 RSBN1L RSF1 RSL1D1 RSRC2 RUVBL1 RUVBL2 SACM1L SAFB SAFB2 SAMHD1 SART1 SATB2 SCAF1 SCAF11 SCCPDH SEC11A SEC16A SEC22B SEC31A SEC61A1 SEC61B SEC63 SERBP1 SETDB1 SETX SF3A1 SF3A2 SF3B1 SF3B2 SF3B3 SFPQ SIGMAR1 SIN3A SLC1A5 SLC25A3 SLC25A5 SLC2A1 SLC30A7 SLC30A9 SLC35E1 SLC39A10 SLC39A6 SLC39A7 SLC3A2 SLC4A1AP SLC7A5 SLK SLTM SLU7 SLX4 SMARCA1 SMARCA4 SMARCA5 SMARCAD1 SMARCC1 SMARCC2 SMARCE1 SMC3 SMCHD1 SNIP1 SNRNP200 SNW1 SOBP SON SOWAHC SP100 SPINDOC SPTAN1 SPTBN1 SPTLC1 SRBD1 SRPRB SRRM1 SRRM2 SRRT SRSF1 SRSF10 SRSF4 SRSF6 SRSF7 SSR4 STAG2 STAT1 STIP1 STOM STT3B SUMO1 SUMO3 SUPT16H SUPT5H SUPT6H SUPT7L SURF4 SYMPK SYNM TADA3 TAF1 TAF2 TAP1 TAP2 TARDBP TARS1 TASOR TASOR2 TBC1D10B TBCD TBL3 TCERG1 TCF12 TCF20 TCOF1 TCP1 TDP1 TECR TENT4B TERF2IP TEX10 TFEB TFPT THOC1 THRAP3 TLE3 TMEM109 TMEM167A TMEM201 TMEM205 TMEM33 TMEM43 TMPO TNPO3 TOP1 TOP2A TOP2B TOPORS TP53BP1 TPM3 TPR TRA2A TRIM24 TRIM28 TRIM33 TRPS1 TSC22D1 TSN TSR1 TTLL12 U2SURP UBA2 UIMC1 UPF3B USO1 USP34 USP39 USP9X UTP14A UTP4 VCP VIM VKORC1 WASHC5 WBP11 WDR1 WDR3 WDR33 WDR43 WIZ WRNIP1 XBP1 XPC XPO1 XPO5 XPO7 XPOT XRCC1 XRCC5 XRCC6 YEATS2 YLPM1 YTHDC1 YY1 ZBTB1 ZBTB2 ZBTB20 ZBTB21 ZBTB33 ZBTB34 ZBTB38 ZBTB4 ZC3H11A ZC3H13 ZCCHC7 ZCCHC8 ZEB1 ZFC3H1 ZFHX3 ZFP62 ZFR ZHX1 ZHX2 ZKSCAN1 ZKSCAN8 ZMYM2 ZMYM3 ZMYM4 ZMYM5 ZMYND8 ZNF106 ZNF143 ZNF148 ZNF202 ZNF24 ZNF263 ZNF280C ZNF280D ZNF281 ZNF318 ZNF326 ZNF451 ZNF460 ZNF462 ZNF48 ZNF579 ZNF609 ZNF638 ZNF639 ZNF644 ZNF646 ZNF655 ZNF668 ZNF687 ZNF710 ZNF768 ZNF827 ZNHIT6 ZZZ3
Column: ncomms8289-s3.xls-Putative_SUMO_Targets_Control-Gene_names
Caption: Supplementary Data 2A filtered list of all putative SUMO target proteins identified by PRISM, and a list of proteins dynamically SUMOylated in response to heat shock

Genes (642): AATF ACIN1 ACTR5 ADAR ADNP AFF4 AHCTF1 AHDC1 AHR AHRR AKAP8 AKAP8L ALDOA ALKBH5 ANKRD11 ANKRD12 ANLN ANP32A ANXA11 ARHGAP11A ARHGEF3 ARID4B ARID5B ARK2N ARMC6 ASXL2 ATAD5 ATF7 ATF7IP ATRX ATXN7 BARD1 BAZ1A BAZ1B BAZ2A BBX BCLAF1 BCLAF3 BCOR BCORL1 BLM BRCA1 BRCA2 BRD1 BRD7 BRD8 BRD9 BRIX1 BYSL C9orf78 CBX2 CBX5 CBX8 CCAR1 CCAR2 CCNT2 CCT6A CD2BP2 CDC45 CDC5L CDC73 CDCA2 CDCA7L CDK1 CDKN2AIP CEBPB CENPB CEP295 CFAP45 CHAF1A CHAMP1 CHD1 CHD1L CHD2 CHD3 CHD4 CHD6 CHD7 CHD9 CKAP2 CKAP2L CKB CLASRP CLK1 CLK4 CLP1 CLSPN CPNE1 CRTC3 CTCF CTDP1 CTDSPL2 CTNNBL1 CTNND1 CTR9 CWC27 CWF19L2 CXXC1 DAXX DBF4 DBP DDIT3 DDX10 DDX17 DDX18 DDX21 DDX24 DDX27 DDX41 DDX46 DDX47 DDX5 DDX50 DDX52 DDX54 DEK DHX38 DIDO1 DIS3 DLGAP5 DMTF1 DNAJC8 DNMT1 DNTTIP1 DNTTIP2 DOT1L DTL DUS3L DUSP11 E4F1 EAF1 EEF2K EHMT1 EHMT2 EIF3D EIF3I EIF3K ELAC2 ELF1 ELF2 ELL2 ELOA EME1 ENO1 ERF ESCO2 ESF1 ESS2 ETAA1 ETS2 ETV6 EXO1 EYA4 EZH2 FAM50A FARSA FBLL1 FBRS FEN1 FIGNL1 FIP1L1 FLYWCH1 FOXC1 FOXC2 FOXK1 FOXK2 FOXM1 FOXP1 FOXP4 FTSJ3 GABPB2 GATAD2B GLI2 GLIS1 GLYR1 GMEB1 GMEB2 GMPS GNL2 GNL3 GNL3L GON4L GOPC GPALPP1 GPATCH4 GPATCH8 GPKOW GSE1 GTF2E1 GTF2I GTF3C1 GTF3C5 GTPBP4 GTSE1 HDAC1 HDAC4 HDAC7 HDGFL2 HELLS HIF1A HIRIP3 HJURP HMCES HMG20B HMGB1 HMX3 HNRNPA0 HNRNPA3 HNRNPF HNRNPH2 HNRNPK HNRNPM HNRNPUL1 HOMEZ HOXC10 HP1BP3 HPF1 HSF1 HSF2 HSPB1 HTATSF1 IK IKZF5 ILKAP INCENP INO80D INO80E INTS12 IRF2BP1 IRF2BP2 IRF2BPL ISY1 ITPRID2 IWS1 JMJD1C KANSL2 KAT7 KDM1A KDM2A KDM3B KDM4A KDM4B KHDRBS1 KIF18A KIF22 KIF23 KIF2C KIF4A KLF5 KMT2D KNL1 KPNA2 KRI1 KRR1 KRT80 L3MBTL3 LARP4 LAS1L LEO1 LIG1 LIG3 LIN37 LIN54 LMNB1 LRIF1 LTV1 MAGED2 MAK16 MAML1 MAP7D1 MAP7D3 MATR3 MBD3 MBD4 MCM10 MCM3 MCM7 MDC1 MEAF6 MECOM MEF2D MFAP1 MIDEAS MIER3 MIS18BP1 MISP MITF MKI67 MLH1 MLLT1 MLLT10 MLLT3 MORC2 MPHOSPH10 MPHOSPH8 MRE11 MSH2 MSH6 MSL1 MSL2 MTA1 MTA2 MTREX MYBL1 MYBL2 MYC N4BP2L2 NAB1 NAB2 NACC1 NACC2 NAP1L1 NASP NCAPH NCBP3 NCOA2 NCOA3 NCOR1 NDC80 NELFE NFAT5 NFATC2IP NFKB2 NGDN NIFK NKRF NOC3L NOL10 NOL8 NOP2 NOP53 NOSIP NPM1 NPM3 NQO1 NR3C1 NRIP1 NSD1 NSD2 NSD3 NSMCE2 NSUN2 NUB1 NUCLEOLIN NUFIP1 NUMA1 NUP153 NVL NXF1 OBI1 OGFOD1 OGFR ORC2 PA2G4 PAF1 PALB2 PARP1 PATZ1 PAXBP1 PBK PCBP1 PCF11 PCYT1A PDCD11 PDCD4 PELO PES1 PHC2 PHF12 PHF2 PHF20 PHF20L1 PHF21A PHF6 PHF8 PHGDH PHIP PIAS4 PMS1 PMS2 PNKP PNN PNO1 POGZ POLA2 POLD1 POLD3 POLK POLR1G POLR3C POLR3D PPHLN1 PPIE PPIL2 PPIL4 PPM1G PPP1R26 PPRC1 PRC1 PRCC PRIM2 PRMT2IP PRPF3 PRPF31 PRPF6 PRR12 PRR14 PRRC2B PSIP1 PSMC1 PTGES3 PUM3 PUS7 QRICH1 QSER1 RACGAP1 RAD18 RAD50 RAD51AP1 RAD54L2 RALY RAVER1 RBAK RBBP8 RBM10 RBM12B RBM14 RBM15 RBM17 RBM19 RBM25 RBM26 RBM27 RBM28 RBM34 RBM39 RBM42 RBM5 RBM6 RCC1 RCC2 RCOR2 REXO4 RFC1 RIF1 RMI1 RNASEH2B RNF168 RNF169 RNF20 RNF40 RPAP3 RPL5 RPL6 RPL7A RPRD2 RPS3A RPS5 RPS6 RPS6KA4 RPS6KB2 RPS8 RRP15 RRP1B RRP8 RRS1 RSL1D1 RSRC2 RTF1 RTF2 RXRB SAFB SAFB2 SAMD1 SART3 SCAF1 SCML2 SDAD1 SETD2 SETDB1 SETX SF3B2 SH2D4A SIRT1 SIRT6 SIX4 SKA3 SKIL SLC4A1AP SLFN5 SLU7 SLX9 SMARCA4 SMARCA5 SMARCAD1 SMARCE1 SMC5 SMC6 SMTN SNAPC1 SNUPN SP3 SPDL1 SPEN SPRTN SPTY2D1 SRBD1 SRFBP1 SRRM1 SRRM2 SRRT SRSF5 SRSF7 SSRP1 STAMBP STAT1 STAT5B STUB1 SUB1 SUGP1 SUGP2 SUMO1 SUMO3 SUPT16H SUPT5H SUPT7L SUZ12 TADA3 TAF1 TARDBP TASOR TCERG1 TCF12 TCF3 TDP1 TDP2 TERF2IP TFCP2 TFE3 TFEB TFIP11 TLE3 TMPO TNRC18 TONSL TP53BP1 TPR TRAFD1 TRIM33 TRMT1 TRMT5 TRUB1 TSPYL1 TSR1 TTC33 TTF1 TTK TTLL12 TUT1 TXNIP TXNRD1 TYMS U2AF1 UBA1 UBN1 UBN2 UBQLN4 UBR7 UBXN1 UHRF1 UHRF2 UIMC1 UPF3B USP11 USP48 UTP11 UTP14A UTP18 UTP3 UTP6 VCP VCPIP1 VPS72 VRK1 WDHD1 WDR46 WDR70 WDR76 WEE1 WRN WRNIP1 XBP1 XPA XPC XRCC1 XRCC4 XRCC5 XRCC6 XRN2 YEATS2 ZBTB11 ZBTB21 ZBTB35 ZBTB40 ZC3H11A ZCCHC8 ZDBF2 ZEB2 ZFPM1 ZFR ZGPAT ZHX1 ZHX2 ZMAT2 ZMIZ1 ZMYM2 ZMYM5 ZMYND8 ZNF143 ZNF180 ZNF195 ZNF202 ZNF24 ZNF280D ZNF282 ZNF318 ZNF326 ZNF408 ZNF496 ZNF507 ZNF579 ZNF609 ZNF638 ZNF646 ZNF655 ZNF668 ZNF687 ZNF746 ZNF784 ZNF827 ZNHIT6 ZSCAN31
Column: ncomms8289-s3.xls-Dynamic_Heat_Shock_Targets-Gene_names
Caption: Supplementary Data 2A filtered list of all putative SUMO target proteins identified by PRISM, and a list of proteins dynamically SUMOylated in response to heat shock

Genes (1716): AAAS AATF ABCB7 ABCD1 ABCD3 ABCF1 ABCF2 ACIN1 ACOT9 ACSF3 ACSL3 ACTN4 ACTR2 ACTR5 ADAR ADARB2 ADNP ADNP2 ADPGK ADSS2 AFF4 AFG2A AFG3L2 AGPS AHCTF1 AHDC1 AHNAK AHNAK2 AHR AHRR AHSA1 AKAP17A AKAP8 AKAP8L AKT1 ALDH18A1 ALDOA ALG1 ALKBH5 AMPD2 ANAPC2 ANAPC4 ANGEL2 ANKLE2 ANKRD11 ANKRD12 ANLN ANP32A ANP32E ANXA11 ANXA4 ANXA5 AP2A1 AP2S1 AP3D1 APEX1 APMAP APTX ARFGEF3 ARHGAP11A ARHGAP17 ARHGDIA ARHGEF3 ARID1B ARID3A ARID4A ARID4B ARID5B ARK2N ARL14EP ARL6IP1 ARL6IP5 ARMC6 ARNT ASH1L ASNS ASPH ASS1 ASXL2 ATAD2 ATAD5 ATF1 ATF4 ATF7 ATF7IP ATL2 ATL3 ATN1 ATP1A1 ATP2A2 ATRX ATXN1L ATXN2 ATXN2L ATXN3 ATXN7 AUP1 AUTS2 AXIN1 B4GALT1 BAG3 BANP BARD1 BAX BAZ1A BAZ1B BAZ2A BBX BCAP31 BCL7B BCL9L BCLAF1 BCLAF3 BCOR BCORL1 BDP1 BEND3 BHLHE40 BLM BMI1 BMP2K BMS1 BOD1L1 BPTF BRCA1 BRCA2 BRD1 BRD2 BRD3 BRD4 BRD7 BRD8 BRD9 BRIX1 BRMS1L BRWD1 BUB1B BUD13 BYSL BZW1 C10orf67 C14orf93 C19orf47 C1orf35 C9orf78 CACNA1A CACTIN CACYBP CAD CALD1 CAMK2D CAMK2G CAND1 CANX CAPN2 CARS2 CASP8AP2 CAST CAVIN1 CBL CBLL1 CBX2 CBX3 CBX4 CBX5 CBX8 CCAR1 CCAR2 CCDC12 CCDC180 CCDC43 CCDC47 CCDC50 CCDC82 CCDC85C CCDC97 CCNL1 CCNT1 CCNT2 CCT2 CCT4 CCT5 CCT6A CCT8 CD2AP CD2BP2 CD44 CDC20 CDC37 CDC45 CDC5L CDC7 CDC73 CDCA2 CDCA7L CDCA8 CDK1 CDK11A CDK11B CDK12 CDK13 CDK9 CDKN2A CDKN2AIP CEBPB CEBPZ CENPB CENPC CENPH CENPU CEP170 CEP295 CEP72 CEP83 CERS2 CFAP45 CFDP1 CHAF1A CHAMP1 CHD1 CHD1L CHD2 CHD3 CHD4 CHD6 CHD7 CHD8 CHD9 CHERP CIC CIP2A CIZ1 CKAP2 CKAP2L CKAP4 CKAP5 CKB CLASP1 CLASRP CLINT1 CLK1 CLK3 CLK4 CLP1 CLSPN CLTC CLU CMBL CNIH4 CNOT1 COIL COMT COPA COPB1 COPS3 CPNE1 CPSF2 CPSF7 CPT1A CREB5 CRNKL1 CRTC2 CRTC3 CS CSE1L CSNK2A1 CTBP1 CTCF CTDP1 CTDSPL2 CTNNBL1 CTNND1 CTR9 CTTN CUX1 CUX2 CWC15 CWC22 CWC25 CWC27 CWF19L1 CWF19L2 CXXC1 CYB5B CYCS CYFIP1 DAD1 DAXX DBF4 DBP DBR1 DCAF13 DCUN1D5 DDB1 DDB2 DDIT3 DDOST DDX10 DDX17 DDX18 DDX20 DDX21 DDX23 DDX24 DDX27 DDX31 DDX39B DDX3X DDX41 DDX42 DDX46 DDX47 DDX5 DDX50 DDX52 DDX54 DDX56 DEK DGCR8 DHCR24 DHX15 DHX38 DHX9 DIAPH1 DIDO1 DIS3 DKC1 DLD DLGAP5 DMTF1 DNAH5 DNAJB12 DNAJC1 DNAJC17 DNAJC2 DNAJC8 DNMT1 DNMT3A DNTTIP1 DNTTIP2 DOT1L DPF2 DPM3 DRG2 DSN1 DSP DTL DTWD1 DUS1L DUS3L DUSP11 DVL3 DYNC1I2 DYRK1A E2F7 E4F1 EAF1 EBNA1BP2 EBP ECT2 EEF1G EEF2 EEF2K EFTUD2 EHMT1 EHMT2 EIF2S2 EIF3B EIF3D EIF3E EIF3K EIF3L EIF4A1 EIF4A3 EIF4B EIF4ENIF1 EIF4G1 EIF4G2 EIF5 EIF5B ELAC2 ELF1 ELF2 ELL2 ELOA ELOVL1 EMC3 EMC4 EMD EME1 EMSY ENO1 EP300 EPHX1 ERCC4 ERCC5 ERCC6 ERF ERGIC1 ERGIC3 ERI1 ESCO2 ESF1 ESRRA ESS2 ESYT1 ESYT2 ETAA1 ETS2 ETV4 ETV6 EXO1 EXOC4 EXOSC10 EXOSC5 EXOSC9 EYA3 EYA4 EZH2 FAF1 FAM120C FAM50A FAM76B FAR1 FARS2 FARSA FASN FASTKD2 FBL FBLL1 FBRS FBXL12 FDPS FEN1 FHOD1 FIBP FIGNL1 FIP1L1 FKBP4 FLNA FLNB FLYWCH1 FNBP4 FNDC3A FOS FOSL2 FOXC1 FOXC2 FOXJ3 FOXK1 FOXK2 FOXM1 FOXP1 FOXP4 FTSJ3 FUBP3 FXR1 G3BP1 G6PD GABPA GABPB2 GALNT2 GANAB GAPVD1 GATA6 GATAD2A GATAD2B GBE1 GBF1 GBP2 GEMIN4 GEMIN5 GFPT1 GHITM GINS2 GLE1 GLG1 GLI2 GLI3 GLIS1 GLIS3 GLMN GLRX3 GLYR1 GMEB1 GMEB2 GMPS GNE GNL2 GNL3 GNL3L GOLGA2 GOLT1B GON4L GOPC GPALPP1 GPATCH2 GPATCH2L GPATCH4 GPATCH8 GPI GPKOW GPX8 GRN GSE1 GTF2A1 GTF2E1 GTF2F1 GTF2I GTF2IRD1 GTF3C1 GTF3C2 GTF3C3 GTF3C5 GTPBP4 GTSE1 H4C1 HACD3 HAT1 HCFC1 HDAC1 HDAC2 HDAC4 HDAC7 HDGFL2 HDLBP HEATR1 HELLS HIF1A HINT1 HIRA HIRIP3 HIVEP2 HJURP HLA-A HLTF HM13 HMBOX1 HMBS HMCES HMG20A HMG20B HMGB1 HMGXB4 HMX3 HNRNPA0 HNRNPA1 HNRNPA2B1 HNRNPC HNRNPF HNRNPK HNRNPL HNRNPM HNRNPR HNRNPU HNRNPUL1 HNRNPUL2 HOMEZ HOXC10 HP1BP3 HPF1 HSF1 HSF2 HSP90AA1 HSP90AB1 HSPA1A HSPA1L HSPA4 HSPA5 HSPA8 HSPA9 HSPD1 HSPH1 HTATSF1 IARS1 IFI16 IFIT5 IK IKZF5 ILF3 ILKAP IMPDH2 INCENP INF2 INO80 INO80B INO80D INO80E INTS12 INTS3 INTS4 IPO11 IPO4 IPO7 IPO8 IPO9 IQSEC1 IQSEC2 IRF2 IRF2BP1 IRF2BP2 IRF2BPL ISY1 ITPRID2 ITPRIP IWS1 JADE3 JAGN1 JMJD1C JUNB KANSL1 KANSL2 KARS1 KAT7 KCTD1 KCTD15 KDM1A KDM2A KDM2B KDM3B KDM4A KDM4B KDM4C KDM5A KDM6B KDM7A KHDRBS1 KIAA1586 KIF17 KIF18A KIF18B KIF22 KIF23 KIF2C KIF4A KIF5B KLF10 KLF4 KLF5 KMT2A KMT2C KMT2D KMT2E KMT5B KNL1 KNOP1 KPNA2 KPNB1 KRI1 KRR1 KRT17 KRT18 KRT7 KRT73 KRT8 KRT80 KTN1 KYNU L3MBTL2 L3MBTL3 LAMA2 LAMP1 LAMP2 LARP1 LARP4 LARP7 LAS1L LBR LCOR LEO1 LETM1 LIG1 LIG3 LIMA1 LIMD1 LIN37 LIN54 LIN9 LLPH LMAN1 LMAN2 LMAN2L LMNA LMNB1 LMNB2 LPCAT1 LPCAT2 LRCH1 LRIF1 LRPAP1 LRRC42 LRRC59 LRRC73 LRRFIP1 LTV1 LUC7L2 LUC7L3 LYAR M6PR MACROD1 MAD1L1 MAD2L1 MAFA MAFK MAGED2 MAK16 MAML1 MAML2 MAP1B MAP4 MAP7 MAP7D1 MAP7D2 MAP7D3 MAPK14 MASTL MAT2A MATR3 MBD1 MBD2 MBD3 MBD4 MBOAT7 MBTD1 MCAM MCM10 MCM2 MCM3 MCM4 MCM6 MCM7 MCMBP MCRS1 MCU MDC1 MEAF6 MECOM MECP2 MED1 MED7 MEF2A MEF2D MEPCE METTL1 MFAP1 MFF MFN2 MGA MGST1 MGST3 MIA3 MIDEAS MIER1 MIER3 MIS18BP1 MISP MITF MKI67 MKX MLEC MLH1 MLH3 MLLT1 MLLT10 MLLT3 MLLT6 MLXIPL MNT MOGS MORC2 MORC3 MORF4L1 MPDU1 MPHOSPH10 MPHOSPH6 MPHOSPH8 MRE11 MRTFA MRTO4 MSANTD4 MSH2 MSH6 MSL1 MSL2 MTA1 MTA2 MTCH1 MTCH2 MTCL1 MTDH MTF1 MTHFD1 MTMR2 MTREX MTRR MTUS1 MVP MYBBP1A MYBL1 MYBL2 MYC MYG1 MYH7B MYH9 MYO18A MYO1G MYOF MYPN MYSM1 MZF1 N4BP2L2 NAA40 NAB1 NAB2 NACC1 NACC2 NAE1 NAF1 NAP1L1 NASP NAT10 NBN NCAPD2 NCAPG NCAPH NCBP1 NCBP3 NCDN NCKAP1 NCLN NCOA2 NCOA3 NCOR1 NCOR2 NDC80 NDUFB8 NELFB NELFE NEXN NFAT5 NFATC2 NFATC2IP NFATC3 NFIC NFIL3 NFIX NFKB2 NFKBIL1 NFRKB NFX1 NFXL1 NGDN NHS NIFK NIPBL NKAP NKD2 NKRF NKTR NLK NNT NOC2L NOC3L NOC4L NOL10 NOL11 NOL4L NOL6 NOL8 NOL9 NOLC1 NONO NOP14 NOP2 NOP53 NOP56 NOP58 NOSIP NPAT NPLOC4 NPM1 NPM3 NQO1 NR1H2 NR3C1 NR3C2 NR4A3 NRDC NRF1 NRIP1 NSD1 NSD2 NSD3 NSDHL NSMCE2 NSRP1 NSUN2 NUB1 NUCKS1 NUCLEOLIN NUFIP1 NUFIP2 NUMA1 NUP107 NUP153 NUP160 NUP188 NUP205 NUP214 NUP85 NUP93 NUP98 NVL NXF1 OBI1 ODF2 OGFOD1 OGFR ORC2 ORC3 ORC5 ORC6 OSBP OTUB1 OTUD5 PA2G4 PABIR2 PABPC1 PABPC4 PAF1 PAFAH1B3 PAGR1 PALB2 PALMD PAPOLG PARN PARP1 PARVA PATZ1 PAXBP1 PBK PBRM1 PBXIP1 PCBP2 PCF11 PCGF5 PCID2 PCYT1A PDAP1 PDCD11 PDCD2 PDCD2L PDCD4 PDS5A PELO PELP1 PES1 PEX11B PFAS PFKM PGK1 PGM3 PGRMC1 PHAX PHC1 PHC2 PHC3 PHF10 PHF12 PHF13 PHF14 PHF2 PHF20 PHF20L1 PHF21A PHF23 PHF3 PHF6 PHF8 PHIP PHLDA1 PHRF1 PIAS1 PIAS2 PIAS3 PIAS4 PIGK PITHD1 PKM PLEC PLEKHA5 PLOD1 PLOD3 PLRG1 PML PMS1 PMS2 PNISR PNKP PNN PNO1 POGK POGZ POLA2 POLD1 POLD3 POLK POLR1E POLR1G POLR2A POLR3C POLR3D POLR3E POLR3F POR PPARGC1B PPHLN1 PPIA PPIE PPIG PPIL2 PPIL4 PPL PPM1G PPP1R10 PPP1R26 PPP2R5D PPP2R5E PPP6R3 PPRC1 PPWD1 PRC1 PRCC PRDM10 PRDM11 PRDM2 PRICKLE3 PRIM2 PRKAA1 PRKDC PRMT2IP PRMT5 PRP4K PRPF18 PRPF3 PRPF31 PRPF38A PRPF38B PRPF4 PRPF40A PRPF6 PRPF8 PRR12 PRR14 PRRC2B PRRC2C PSAT1 PSIP1 PSMA5 PSMC1 PSMD1 PSMD11 PSMD12 PSMD3 PSMD4 PSMD6 PSMD7 PSPC1 PTBP1 PTBP3 PTDSS1 PTEN PTGES3 PTMS PTPN2 PUF60 PUM3 PUS1 PUS7 PWWP2A QRICH1 QSER1 QTRT2 RAB10 RAB11FIP5 RABAC1 RABGAP1 RACGAP1 RAD18 RAD21 RAD23B RAD50 RAD51AP1 RAD54L2 RAI1 RALY RANBP1 RANBP2 RANBP6 RANGAP1 RARS1 RAVER1 RBAK RBBP4 RBBP6 RBBP8 RBM10 RBM12B RBM14 RBM15 RBM15B RBM17 RBM19 RBM20 RBM22 RBM25 RBM26 RBM27 RBM28 RBM33 RBM34 RBM39 RBM42 RBM5 RBM6 RBM8A RBMX RBMX2 RCC1 RCC2 RCOR1 RCOR2 RDH11 RECQL5 RELA REPIN1 RER1 RERE RESF1 REST REXO4 RFC1 RFWD3 RFX5 RHOG RIF1 RIOX2 RLF RMI1 RNASEH2B RNF111 RNF113A RNF168 RNF169 RNF20 RNF216 RNF4 RNF40 RNGTT RNMT RNPS1 RPA1 RPAP1 RPAP3 RPF2 RPL10A RPL13 RPL13A RPL15 RPL18 RPL18A RPL19 RPL27A RPL3 RPL4 RPL5 RPL6 RPL7 RPL7A RPL7L1 RPL8 RPL9 RPN1 RPN2 RPRD2 RPS3 RPS3A RPS5 RPS6 RPS6KA1 RPS6KA3 RPS6KA4 RPS6KB2 RPS7 RPS8 RPS9 RPTOR RPUSD2 RREB1 RRP12 RRP15 RRP1B RRP8 RRS1 RSBN1 RSBN1L RSF1 RSL1D1 RSRC2 RTF1 RTF2 RTN4 RUNX3 RUSF1 RUVBL1 RUVBL2 RXRA RXRB SACK1H SACM1L SAFB SAFB2 SALL4 SAMD1 SAMHD1 SAP130 SAP18 SAP30BP SARNP SART1 SART3 SATB2 SCAF1 SCAF11 SCAF8 SCCPDH SCML2 SDAD1 SEC11A SEC16A SEC22B SEC31A SEC61A1 SEC61B SEC61G SEC62 SEC63 SENP1 SERBP1 SETD2 SETDB1 SETX SF1 SF3A1 SF3A2 SF3A3 SF3B1 SF3B2 SF3B3 SFPQ SFSWAP SH2D4A SH3GL1 SIGMAR1 SIK3 SIN3A SIRT1 SIRT6 SIX4 SIX5 SKA1 SKA3 SKIL SLBP SLC16A1 SLC1A5 SLC25A17 SLC25A3 SLC25A5 SLC25A6 SLC27A4 SLC2A1 SLC30A7 SLC30A9 SLC35E1 SLC39A10 SLC39A14 SLC39A6 SLC39A7 SLC3A2 SLC4A1AP SLC7A5 SLFN5 SLK SLTM SLU7 SLX4 SLX4IP SLX9 SMAD4 SMARCA1 SMARCA4 SMARCA5 SMARCAD1 SMARCC1 SMARCC2 SMARCE1 SMC1A SMC3 SMC4 SMC5 SMC6 SMCHD1 SMTN SMU1 SNAPC1 SND1 SNIP1 SNRNP200 SNRNP70 SNRPA1 SNUPN SNW1 SNX19 SOAT1 SOBP SON SOWAHC SOX13 SP100 SP3 SPART SPATA21 SPCS1 SPDL1 SPEN SPINDOC SPOUT1 SPRTN SPTAN1 SPTBN1 SPTLC1 SPTY2D1 SQSTM1 SRBD1 SREK1 SRFBP1 SRP68 SRPRB SRRM1 SRRM2 SRRT SRSF1 SRSF10 SRSF11 SRSF4 SRSF5 SRSF6 SRSF7 SSB SSR3 SSR4 SSRP1 STAG2 STAMBP STAT1 STAT5B STAT6 STIP1 STOM STT3A STT3B STUB1 SUB1 SUDS3 SUGP1 SUGP2 SUGT1 SUMO2 SUMO3 SUPT16H SUPT20H SUPT5H SUPT6H SUPT7L SURF4 SURF6 SUZ12 SYF2 SYMPK SYNCRIP SYNM TADA2B TADA3 TAF1 TAF2 TAF4 TAF5 TAF6 TAF7L TAP1 TAP2 TARDBP TARS1 TASOR TASOR2 TBC1D10B TBC1D15 TBC1D4 TBCD TBL3 TBX3 TCEA1 TCERG1 TCF12 TCF20 TCF3 TCF7L2 TCOF1 TCP1 TDG TDP1 TDP2 TEAD4 TECR TENT4B TERF2IP TET2 TEX10 TFAP4 TFCP2 TFE3 TFEB TFIP11 TFPT TFRC TGS1 THAP11 THOC1 THOC2 THRAP3 TIPRL TKT TLE3 TMCO1 TMED10 TMED9 TMEM109 TMEM167A TMEM201 TMEM205 TMEM258 TMEM33 TMEM43 TMOD3 TMPO TMX1 TMX2 TMX3 TNPO3 TNRC18 TOE1 TONSL TOP1 TOP2A TOP2B TOP3A TOPBP1 TOPORS TOX4 TP53BP1 TPM3 TPR TRA2A TRA2B TRAFD1 TRAIP TRAM1 TRIB3 TRIM24 TRIM25 TRIM28 TRIM33 TRIP13 TRMT1 TRMT1L TRMT2A TRMT5 TRPS1 TRUB1 TSC22D1 TSEN34 TSHZ2 TSLIG3B TSN TSPO TSPYL1 TSR1 TTC27 TTC33 TTF1 TTK TTLL12 TUFM TUT1 TWF1 TXNIP TXNRD1 TYMS U2AF1 U2SURP UBA1 UBA2 UBAC1 UBAP2 UBE4B UBN1 UBN2 UBQLN4 UBR7 UBTF UBXN1 UBXN7 UHRF1 UHRF2 UIMC1 UPF3B UQCR10 USO1 USP11 USP13 USP22 USP28 USP34 USP39 USP42 USP48 USP5 USP9X UTP11 UTP14A UTP15 UTP18 UTP25 UTP3 UTP4 UTP6 VAPA VAPB VCL VCP VCPIP1 VEZF1 VGLL3 VIM VKORC1 VPS52 VPS72 VRK1 WAC WAPL WASHC4 WASHC5 WBP11 WBP4 WDHD1 WDR1 WDR18 WDR3 WDR33 WDR43 WDR46 WDR70 WDR74 WDR75 WDR76 WEE1 WIZ WRN WRNIP1 WTAP WWC2 XAB2 XBP1 XPA XPC XPO1 XPO5 XPO7 XPOT XRCC1 XRCC4 XRCC5 XRCC6 XRN2 YEATS2 YIF1A YJU2 YLPM1 YTHDC1 YWHAQ YY1 ZBTB1 ZBTB10 ZBTB11 ZBTB14 ZBTB17 ZBTB2 ZBTB20 ZBTB21 ZBTB33 ZBTB34 ZBTB35 ZBTB38 ZBTB4 ZBTB40 ZBTB44 ZBTB48 ZBTB5 ZBTB7A ZBTB8A ZBTB9 ZC3H11A ZC3H13 ZC3H14 ZC3H18 ZCCHC4 ZCCHC7 ZCCHC8 ZDBF2 ZEB1 ZEB2 ZFC3H1 ZFHX3 ZFP62 ZFP91 ZFPM1 ZFR ZFX ZGPAT ZHX1 ZHX2 ZHX3 ZIC2 ZKSCAN1 ZKSCAN4 ZKSCAN8 ZMAT2 ZMIZ1 ZMIZ2 ZMPSTE24 ZMYM2 ZMYM3 ZMYM4 ZMYM5 ZMYND11 ZMYND8 ZNF106 ZNF12 ZNF121 ZNF133 ZNF143 ZNF148 ZNF180 ZNF195 ZNF202 ZNF24 ZNF263 ZNF280C ZNF280D ZNF281 ZNF282 ZNF318 ZNF326 ZNF335 ZNF408 ZNF445 ZNF446 ZNF451 ZNF460 ZNF462 ZNF48 ZNF496 ZNF507 ZNF512 ZNF526 ZNF544 ZNF579 ZNF592 ZNF598 ZNF609 ZNF629 ZNF638 ZNF639 ZNF644 ZNF646 ZNF652 ZNF655 ZNF668 ZNF687 ZNF691 ZNF710 ZNF717 ZNF746 ZNF76 ZNF770 ZNF777 ZNF784 ZNF800 ZNF827 ZNHIT6 ZRANB2 ZRSR2 ZSCAN29 ZSCAN31 ZZZ3
Column: ncomms8289-s2.xls-Peptides-Gene_names
Caption: Supplementary Data 1A list of all peptides identified by PRISM, after initial filtering

Paper: PMC4490555
